Paper: PMC3347483
Gene lists read by software from the paper's tables and supplementary files (Rummagene). Names were converted to human gene symbols, whatever the organism studied; row order is not kept.

Column: v1.xml-Table_3-Unnamed_1
Genes (13): ATP1B1 CNOT1 KCNE1 KCNH2 KCNJ2 KCNQ1 LIG3 LITAF NDRG4 NOS1AP PLN RNF207 SCN5A
